Paper: PMC8145463
Gene lists read by software from the paper's tables and supplementary files (Rummagene). Names were converted to human gene symbols, whatever the organism studied; row order is not kept.

Column: toxics-09-00094.nxml--Concentration_of_Cd_1
Caption: Cd concentrations for 24 h affected expression levels of multiple zinc transporters. Shown in **Table 2**  Correlations between expression levels of various zinc transporter genes and exposure concentrations of cadmiump-ValuesZIP1ZIP2ZIP3AZIP3BZIP4ZIP5ZIP6ZIP7ZIP8ZIP10ZIP14
Genes (7): SLC39A1 SLC39A10 SLC39A14 SLC39A5 SLC39A6 SLC39A7 SLC39A8
